Paper: PMC13783974
Source: Rummagene, which extracts columns of genes from supplementary tables. Genes are given as human symbols even where the study used another organism, and not in the table's order.

Column: 12974_2026_4006_MOESM8_ESM.xlsx-red_module_gene_ranking_by_intr-Unnamed_1
Genes (191): ABRA, ACER3, ADARB1, ADK, AFF1, AGO2, AGR2, APBB2, ARAP2, ARHGAP32, ARHGEF18, ARID5B, ATP10D, BACH2, BMP3, C2orf76, CCNB2, CD1A, CD38, CD5, CD59, CD9, CDK6, CDKL5, CELF2, CERK, CERS6, CHML, CLCN4, CLMP, CPD, CRIM1, CRYBG3, CUBN, CYP2R1, DACT1, DGKD, DPCD, DPF3, DTX1, DTX4, DZIP3, EDEM1, EHBP1, EHMT2, EIF2AK3, ENAH, EPHA4, ESRP2, EZH2, FAM241A, FAM81A, FCRL1, FILIP1L, FOXO1, FZD6, GCNT1, GCNT7, GNB4, GORASP1, GPR34, GSTA4, GTF2H2C_2, GTF3C1, H1-10, HECTD4, HIVEP2, HLA-DMB, HLA-DQA2, HLA-DQB2, HMCES, HS3ST1, HVCN1, HYCC1, IGFBP4, IKZF2, INTS14, ITGA6, ITPR1, JAM2, JARID2, KANSL1L, KCNA3, KCNAB3, KCNH8, KMT5B, LBR, LDHAL6B, LIG4, LMTK2, LOXL4, MACC1, MAML3, MAP3K12, MAP4K3, MED23, MILR1, MMP17, MOB3B, MTCL1, MTMR10, MYO1E, NCK1, NEIL1, NFAT5, NR3C1, NREP, NRIP1, NUP88, NXPE3, OGFRL1, OR56B1, P2RX1, P2RY14, PAPLN, PBX3, PDK1, PECAM1, PHLPP1, PHLPP2, PIK3CG, PITPNC1, PKD2, PLEKHA1, PLET1, PLPP5, PPP1R12C, RAPGEF5, RB1, RBMS1, RC3H1, REL, RETREG1, RFTN1, RGS20, RIMKLB, RIOX2, RMP64, RNF111, RNF169, RNGTT, RYBP, SAMHD1, SAP30, SEMA4A, SERINC4, SH3BP2, SLC12A2, SLC16A7, SLC18B1, SLC30A4, SLC35A2, SMIM14, SNRK, SNX30, SORL1, SPDYE8, SPIN2A, SPTBN1, SSBP2, STIM1, SULT1A4, SUMO4, TCL1A, TCL1B, TCTN1, TENT5A, TGFBR2, TIMM23B, TIMP3, TMEM263, TMEM38A, TMX2, TPK1, TPST1, TRABD2A, TRAK1, TRIB2, TRRAP, TSPAN13, TVP23A, UBE2J1, URM1, USF3, VPS45, WWC3, ZDHHC23, ZFYVE27, ZNF519, ZNF596, ZNF790
